Paper: PMC7650662
Source: Rummagene, which extracts columns of genes from supplementary tables. Genes are given as human symbols even where the study used another organism, and not in the table's order.

Column: cancers-12-02769.nxml--A
Caption: test results were significant (p value < 0.05) for five significantly differentially expressed GOI (**Table 2**)  Significant log-rank test results for significantly differentially expressed GOITARGETMAGEF1MELTFSTEAP1VGLL4TCGAPoor Risk vs. Good Risk(n = 32 vs. n = 17)
Genes (43): BIRC5, BMX, BRCA2, CASP1, CD52, CD99, CEACAM1, CEACAM3, CEACAM6, CEACAM8, DAPK1, DNMT3B, EPCAM, FANCC, FHIT, FOLH1, HOXA10, HOXA7, HOXB7, IL11, IL15, IL19, IL24, IL3, IL7, MAGED4, MELTF, MORC4, RBL1, RHOB, RUNX1, RUNX3, SAGE1, SLC34A2, SOX11, SSX2IP, STEAP1, SYCP1, TLR4, TPT1, VGLL4, XAGE1B, ZNF275

Column: cancers-12-02769.nxml--BH-Adjusted
Genes (40): CALML4, CCDC186, CEACAM3, DDX43, DNMT3B, FOLH1, HHAT, HOXA10, HOXA11, HOXA13, HOXA2, HOXA3, HOXA4, HOXA5, HOXA6, HOXA7, HOXA9, HOXB1, HOXB3, HOXB4, HOXB5, HOXB6, HOXB7, HOXB8, HOXB9, IL10, IL15, IL4, IL7, MORC4, MYH11, PRICKLE1, PRICKLE2, RUNX1T1, RUNX3, SAGE1, SLC34A2, SOX6, SSX2IP, STEAP1

Column: cancers-12-02769.nxml--Log2_Fold_Change_1
Genes (40): CD276, CD7, CD70, CD81, CD82, CEACAM1, CEACAM3, CEACAM6, CEACAM8, DNMT3B, HOXA1, HOXA10, HOXA11, HOXA2, HOXA3, HOXA4, HOXA5, HOXA7, HOXA9, HOXB5, HOXB6, HOXC4, IL10, IL11, IL15, IL7, MAGEE1, MAGEH1, MORC4, MYH11, PRICKLE1, PRICKLE4, RUNX1, RUNX1T1, RUNX3, SAGE1, SH3RF2, SLC34A2, SOX15, STEAP1

Column: cancers-12-02769.nxml--Gene_Symbol_2
Genes (14): CCDC186, SOX18, SOX5, SOX6, TOX2, TRIM10, TRIM24, TRIM29, TRIM36, TRIM40, TRIM72, TRIM8, TRIM9, WNT6
